Paper: PMC2893568
Gene lists read by software from the paper's tables and supplementary files (Rummagene). Names were converted to human gene symbols, whatever the organism studied; row order is not kept.

Column: v1.xml-Table_1-Marker
Genes (6): CD34 CD4 CD8A ITGB1 PTPRC THY1
